Paper: PMC12392654
Gene lists read by software from the paper's tables and supplementary files (Rummagene). Names were converted to human gene symbols, whatever the organism studied; row order is not kept.

Column: main.nxml-Table_4-Genes
Genes (22): KDM6B, WDFY4, CDC42BPB, AMZ1, SYNGAP1, SCN2A, PLIN4, FLG2, DNMT3A, LRTM3, ALMS1, PIEZO1, PTEN, ARID1B, ADNP, AHNAK2, CHD8, GRIN2B, BRD4, SOX1, C16orf96, DDX3X

Column: main.nxml-Table_5-Genes
Genes (10): NELL1, AGMO, GRIN2A, SCN2A, MAGI2, TSHZ2, ZEB2, CDH13, CSMD1, RBFOX1

Column: mmc5.xlsx-Table_S4-Noncoding_single_nucleotide_variant_SNV_DNMs_of_genes_based_on_CADD_and_FATHMM-XF_scores
Genes (1651): MBTD1, ARMH3, SND1, TBC1D9, DACH1, NREP, COL4A3, MTCL2, PCED1B, PDE4D, CDKAL1, PRDM1, SLC6A19, FAM161B, NBEAL1, PAPPA, EGR2, ARID1B, RHOT1, DDX46, WIZ, MYL6, NRXN3, WDFY1, SMG6, ZBTB14, SP4, VDR, C15orf61, JADE1, GYPC, ANKFN1, TLE3, GMPPA, VAMP1, RANBP17, CDK12, PNOC, PPP2CB, SEMA6C, RIMS2, ELF1, ADGRB3, ZBTB16, CLEC11A, ASTN2, ZNF689, MAP2K5, PAPOLA, MED1, GNAI1, FBXO9, ARB2A, SEC11A, LMCD1, OSBPL9, DNAJB5, NRG1, ABAT, HES7, SEMA3E, DENND2B, ZNF574, HOXA3, NTRK3, ERI3, STIM1, MLIP, PDE1A, CORO1C, GATAD2A, MLLT6, FEZ1, PPP2R5B, TXNDC11, COL23A1, TENM3, ATP1A1, BCAS3, PICALM, USP13, MARCHF3, PAPPA2, DYNC1I2, ASIC4, OPCML, LIN28B, ESRRB, INTS12, BCAT1, RNF220, SHISA4, ZNF76, NR5A2, BTBD10, KIAA2012, EEF1A1, CA10, CYP7B1, AKAP8L, OPA1, FRY, TCTN1, MAN1A1, TOM1, FAF1, FHIP1A, PRPF3, PCDH9, CLK3, FGF11, TRHDE, MYO18A, PNLIP, KCNAB1, ZSWIM5, OSBPL8, SMAD6, IL1RAP, GREB1L, SVEP1, RALGAPA2, RGMB, NMBR, PPM1L, NEURL4, EYA2, KIAA1549L, SMAGP, HSPA9, SLC22A5, FOXP2, FXYD5, NOX4, RAD23B, IST1, FIGN, CNTN6, CDH13, RASGRF2, BRAF, CCDC88A, VEPH1, MARK2, IGSF21, SCG3, TSHZ2, CDH20, NOX3, EPB41L3, AKT3, H1-5, NCKAP1, ZMYM4, PACRG, DUSP16, LEKR1, GLIS1, GAREM1, TMEM116, SPTBN1, JADE2, PDLIM1, SMAD3, MAPK8, COQ6, SHC4, NCBP2, ROBO1, MYH9, SLC10A7, FRMD5, HOXD3, MTX2, NADK2, ARID5B, TRAPPC9, TIMMDC1, MAML2, PITPNB, MEF2A, ATP2C1, ATP13A3, RASA2, ZBTB20, CPA2, ACRBP, SLC2A13, OAZ2, ZFHX2, EXT2, RAC2, KCNC1, UBQLN1, SETD2, SYNE2, METTL15, RBFOX1, RBFOX2, DOK6, SCAF8, VIM, DNM3, CSGALNACT1, DAB1, CPEB3, SLC25A26, PTPRK, TANGO6, IGF1R, CSMD2, DNAJC13, ARHGAP26, PLCL1, BNC2, SPAG6, TCF4, FBXL17, GRIN3A, NFATC4, GABPA, HAUS4, PSME1, UBAP1, GLB1L, PLAG1, LRBA, SPTB, HIBADH, BMP6, PRRC1, WDR26, MIB1, NACC2, RBM24, GLIS3, GRIA1, RAB3C, ADCY4, AMBRA1, E2F8, DCAF10, SLC5A10, RIC3, CALU, BCL2, RAI1, FBXO11, H2AC1, PPP2R2B, DAZAP1, BAIAP2L1, IL6R, NRG3, AKAP6, SLC60A1, PHF14, UBE2R2, DCC, MACROD2, KIF11, CLIP2, OPRD1, GALNT1, KLHL5, ZZZ3, SETD5, ANK2, C10orf90, KCND3, ADAM22, LIN52, EBF2, TMED8, CBFB, UNC5C, PCCA, PPP1R12A, AXIN2, ESRRG, MIER3, MSL2, ATXN7, CRABP2, EPHA6, MAPKAPK2, ISL2, CTNNB1, MPHOSPH9, DCTN4, CD69, NRG2, PIEZO1, GBE1, TBC1D31, SRSF11, ELAVL4, KHSRP, PLPP4, BCKDK, COL5A2, TMEM150C, ZNF521, ERBB4, MGMT, KIF5B, CORO6, FER1L5, ASB5, INTS14, VPS37B, KAT5, SS18L1, SUCLG2, ZFHX4, TRPC1, MAF, PUM3, TPM3, TANC1, METTL8, SMARCA2, SCRN3, ENAH, TLL2, MAML3, BICDL1, MYO1C, QKI, PBX3, JAK2, DBN1, IQGAP1, ABCC5, KIF13A, PIBF1, EBF3, HDGFL3, DGKI, GABRB1, SOX6, GMDS, PTH1R, FAM117A, PYM1, PEX7, LARP1, DAAM1, ABLIM3, NAP1L4, WDR93, DYRK1A, KREMEN2, ZC3H7A, SYN2, KLF7, INTS7, RIC8B, CTNNA2, B3GALT9, MARCHF4, FAM107B, EFNA4, NPR3, TFAP2B, YPEL2, KIAA0232, CMIP, LOXL1, CCDC178, ANKRD55, POU6F2, VMA22, FOXN3, ARMC9, EXOC3L2, AHDC1, VPS13B, MEX3A, RBFOX3, SCN2A, ATP10B, SRRM3, UNC5D, INSYN1, PWWP3A, CDC14B, FRAS1, MDGA2, PRPF38B, MRPL39, SRGAP3, PDK1, ZNF407, JARID2, GLI3, DSCAM, HMGA1, DRD2, FREM2, SULT4A1, DCLK1, NSMCE2, HPSE2, KLHL2, ASXL1, CASZ1, BRINP2, ESR1, NBEA, PLCG2, KCNH6, LMTK2, EIF4B, WBP4, MEIOC, LRPPRC, EVX2, TENM2, PTPN13, NPAS3, NDC80, ERC2, SGMS1, SNX2, CHAMP1, NEGR1, MARCHF10, RALGPS1, TMCC1, CCDC33, FARSA, FANCI, AGBL4, GLP1R, DYNC1H1, NRCAM, RBP4, MYLK4, EBF1, EFNA3, MCTP2, AP1G1, KCND2, TULP4, ZNF532, DAGLA, AFF3, RCN1, FOXR1, PHF20L1, EIF4G2, STXBP6, OXSR1, TIGD2, ELOVL5, EBAG9, FBXO38, NEXN, YBX1, RORA, SLC2A5, STARD13, ZNF609, NUDT6, KDR, PDZRN3, NCOA1, NOP58, DECR1, COL25A1, KCNC3, COX7A2L, ADAMTS17, CPAP, DNAH2, NECTIN1, PAX2, TTC8, RGMA, GDPD5, NFASC, RPS6KB1, THBS1, USP12, IQCM, ZNF800, GPC5, NLGN1, KCTD8, SLCO1C1, ARHGEF28, AAMDC, NIPBL, CADM1, YPEL5, CYP26B1, PDGFRA, CGREF1, PREPL, NR3C1, CACNB2, IDH3B, PLCB4, EFNA5, SSBP2, GABBR2, ZBTB10, POLR2F, SUZ12, ARHGEF37, ARAP1, IL19, FMNL2, BBS9, MEIS2, GALNT13, LIN9, SKAP1, MYBPC1, ALDH6A1, SPATA6L, IGLON5, ZNF423, NABP1, PHF3, TTBK2, HSPA12A, ELK3, CELF3, HDAC9, DES, UBR2, GULP1, PEBP4, POLG2, DAB2IP, COLEC10, STAC, PTPRJ, TMEM263, UBAC2, PAX5, CRISP1, STXBP5L, RACGAP1, ZEB1, ZNF474, PLCE1, RECK, TRPM7, DSCAML1, MAP4K3, SMYD3, WIPF1, RRAGD, PGAP3, DDI2, TRIO, TPK1, ATXN1, MATN4, GRPEL1, VRK2, POU2F3, NCAN, PLXNA4, TCF7L2, NR4A3, CAMKMT, USP6, NUCKS1, UPP2, ADAM19, MPP7, CDK17, KLF6, KRT3, EXD3, RTCB, DNAI3, ELMO1, ACTN1, RHOBTB1, CACHD1, HMCN1, ATE1, IMMP2L, TTC27, GNAS, LARP4, AACS, CACNB4, KCNIP4, SIK3, SLC25A21, CD2AP, GBF1, TAFA1, KCNMA1, ITPR1, BCL11B, PDE1C, PCDH7, MAPK8IP1, CSMD1, SOX5, GPR162, NXPH1, SLC44A5, HLF, RALGPS2, PLA2G6, BCAR1, FKBP15, NRG4, ZNF99, BZW2, DPYSL5, CRPPA, RERE, SLC35F1, GLCCI1, PHF21A, COX10, MUSK, ABCA12, SLC4A10, PARD6G, KIAA1671, RFXANK, MYO1E, MFHAS1, CFAP251, BMPR1B, HACD4, SMARCC2, DTD2, LRRC4C, PPP2R5E, KCNIP2, ATP5PB, NRP1, ZNF365, PALLD, SEMA3A, EFEMP1, RUNX3, EFS, NFIB, TOX3, FAM53B, PSD3, GIPR, AUTS2, SF1, DAB2, FUBP3, SCN5A, WNT2B, PLPP3, NUMB, PBK, ZNF454, CD82, NUP133, PDIA5, RUNX2, BMP1, UBE2V2, DGKA, DDX6, LARGE2, COPZ1, ANKRD60, PRKCH, ZNF804A, RSPO4, MLLT3, RNF121, FAM204A, ELOVL6, NID1, CPLX2, GIPC3, TECPR1, NCOA2, SH3BP1, PLEKHA7, NELL2, NR5A1, CCDC91, PCNX1, PLXNA2, ULK4, GALNTL5, ATP5F1C, RAB39A, PRELID2, GNA14, MDGA1, RC3H2, NAV2, SH3D19, FUS, ZMIZ1, THRA, MEF2C, MED13L, ATP5MC3, HDAC5, PCDH1, SMARCE1, CDK19, AP3B1, GCK, CACNA2D2, FBN1, GKAP1, HECTD4, RARB, AKAP9, FANK1, UTP18, MSRA, DUSP6, DNAJC6, XPO4, XKR6, GLIS2, AGBL1, WWOX, LRRC37B, CDH12, PAFAH1B2, C18orf63, ACACA, DENND1B, MAPKAP1, NOL4L, YAP1, STAG1, PKIA, TBC1D5, GPATCH8, NFIX, PTPRS, PURB, RUNX1T1, NRIP1, RGS20, FOXJ1, KLF14, CDH6, ADD3, LONP2, QTMAN, EYS, RDH10, RFX7, NOVA1, PTPRN2, SDCCAG8, ADTRP, TRAK2, PDZRN4, JCAD, ADAM10, BARHL1, GPC6, FST, LPP, C12orf42, CBX7, FBXL4, KCNJ12, SAP30L, RGS18, CNTNAP4, LAMA5, STRBP, SLC12A1, PSMF1, GUCY1A1, TNNT2, FGGY, COBLL1, EXD2, PITX3, COL13A1, BTF3L4, AGMO, BICD1, PDE3A, SENP7, WDFY4, HSPBAP1, GFRA1, MSANTD3-TMEFF1, NPAS2, UBE2D2, KLF12, CTNNA3, EXOSC6, DBX1, IGF2BP2, CCDC149, SMOC1, GIT1, GOLIM4, SEC31B, STX5, CMC1, GRIP1, ZBTB7B, XBP1, SLC26A8, LRRTM4, SLC39A11, RAP1GDS1, MSRB3, FAM131A, FHOD3, PCLO, NBEAL2, PLPPR4, TRAM2, UBE2E3, TACC2, KLHL12, MDFIC, RBM27, HORMAD2, EIF4G3, CSF1, CD160, ERC1, RPS12, GINM1, TTLL5, SERTAD2, CABLES1, PHLPP2, BDNF, SP6, PAX1, PIK3C2G, ESRP2, MINDY4B, INPPL1, UBA6, AP3M1, IGSF9B, PRMT3, RBM19, NOTUM, HDAC4, SSX2IP, GAST, SOCS6, AHSG, ADAMTS10, HS3ST3A1, INPP1, BCL11A, CTHRC1, SORT1, SPAG9, ATXN7L3, NCBP2AS2, NR4A2, CACNA2D3, GRIN2B, SORL1, NSD3, SLC30A7, TRIM9, RARA, SMAD2, ARRB2, GHR, PPP1R9A, MEX3C, KCTD5, MTA2, MBNL2, PCNP, COL11A2, PCSK5, MDFIC2, ASXL3, CNTN4, CCDC85A, CLNK, SATB2, CNTNAP2, PIGU, TC2N, CREB1, CITED2, CERS3, CTTNBP2NL, DLGAP1, ST7, FNDC3B, CALN1, RASL10B, MAN2A1, NFIL3, USP28, C9orf72, FANCL, SYT7, BICD2, AKAP13, PIAS1, PTPRR, IWS1, SCAF4, FHIT, ZNF385D, YLPM1, AP5B1, NRXN2, METTL24, KCTD1, HS6ST3, EEFSEC, NEK7, LYPD6B, TBX1, C12orf75, CHN1, NINL, MBNL1, ACVR1, CADM3, ROBO2, ATP5PF, EDC4, SOX4, BANK1, YWHAE, STT3A, RNF2, DUSP4, PSMD9, ADGRF5, NEK10, NR3C2, EPB41L2, LDB1, ST8SIA2, OBI1, ZNF608, FERRY3, GLI1, FAM168A, GLRA1, STC2, SRSF2, GRIK2, EPRS1, PAK2, PARD3B, ACBD5, FTO, RNGTT, DNAH5, CUX2, HELZ, ZCWPW2, ACBD3, RNF34, CFAP95, MPPED2, ROCK1, MAGI2, CNTN5, HPGD, NELL1, PDE4B, RAPGEF5, RIMKLB, HELT, KMT2C, CSMD3, SEMA6D, LSAMP, MAP3K1, MAZ, CDC42SE2, WFIKKN2, SH2B3, NYAP2, CORO2B, PEX14, CCDC163, FOXO3, PRDM16, TBL1XR1, EXOC6, SYNPO, NKD1, CLYBL, ZIC5, RALYL, ST7L, ELOVL7, SUSD2, PDE8B, SNCB, ADGRL3, MAP2, VTI1A, GNB3, BABAM2, MYCBP2, SALL2, SRRM2, ELF2, DIAPH3, ARHGAP20, ELAVL2, DPP10, KL, CD44, NOL4, ADAMTS2, SPAG16, ZNF536, CABCOCO1, TMEM135, PRTG, ZDBF2, RPRD2, CDH18, NFIA, PBX1, RHBDL2, VANGL2, ANKRD40, LARS1, METAP1D, DCAF6, FILIP1, PCNX3, ARHGAP15, MYO3B, COLGALT2, SDK1, SLC29A3, RBM33, SETBP1, ZNF410, GRAMD1B, HTR3B, GAS2, USP24, ACSL6, ADAMTS6, KIAA0825, ZFP1, CD53, CACNA1A, LCOR, SALL3, TENM4, ZCCHC24, LMBRD2, PCBP2, SCUBE1, GPR158, SATB1, CUEDC1, TPM1, ALPK3, UHRF2, FIG4, PEG10, MAN1C1, CLVS2, ING1, RIPPLY2, WBP1L, LAMA2, PREX1, SFSWAP, RAD51B, ADGRL2, TLE1, PROM1, MALRD1, SSBP3, ABCA6, HROB, ROR1, CACNA1G, COL5A1, CPED1, RYBP, AHCYL2, ADAMTS9, DTX3, FSHR, CTSE, HDAC2, GRIK1, DYSF, AAK1, CHP1, DISP3, PPARGC1A, ENOX1, MRPS6, CFAP97D1, BMF, TMEM108, LHX6, ATOSA, CDH23, KRT17, ANKS1A, SLC24A3, OLA1, MECOM, ATXN2, GRIK3, AFG1L, TENT4B, ABCA2, MAGI1, SIM1, FUT8, FTH1, CTIF, FBXL15, PTPRT, MACF1, ALCAM, HECW2, PLGRKT, LRMDA, PAX6, HDGF, ZFPM2, PHF7, ADD2, SPTLC3, DLG2, NT5E, LMX1A, ZFHX3, MAST4, PCDH17, MAP4K4, DNAJC7, LCORL, PPP1R17, CDCA7, ELP4, GABRB2, TTN, AK5, FGF9, GTF2A1, GRM8, TSPAN9, TEX264, TCF20, MARK1, USP8, EPOP, HMGB1, CLPB, RBMS3, ALDH1L1, ACYP2, MAPK1, ARPP21, WDR72, CCDC93, PABPC1, LRRC8C, DGKD, AFG2A, RGL1, CACNA1E, ATP2B2, PARN, PLXNB1, DPYD, PRKCG, TMEM39B, BLTP1, SSTR1, VIT, LIMCH1, OSBP2, CRTAC1, MET, FOXP1, RSU1, NAV3, ALOXE3, THSD4, LDB2, EEIG1, PTPRG, SEZ6, CTNNBL1, CDH4, KCNU1, WASF1, AIG1, PLCB1, PRKD1, CLMN, KCNJ6, GCLC, PIK3AP1, PROSER1, TAFA2, ME3, KPNB1, SYT1, INPP5A, ZNF462, MIPOL1, WAC, PTPRD, NEDD4, ASTN1, YWHAG, APBA1, SYT17, APCDD1L, UBL3, NTM, FMN1, KDM2A, SCRG1, CDH22, MTSS1, ZMAT4, ETNK1, GSN, TOX, SFXN5, DNAH6, CHSY3, SDK2, KIF16B, SLIT3, ASAP3, DERA, TUNAR, RBPJ, NR2E1, SLC14A2, ABCC12, SAMD1, THADA, CADM2, JMJD1C, TRPM3, GOSR1, TTC28, TRAPPC3, DNAJC1, NACA, GRIA4, CAPRIN1, SORCS3, CELF4, SRGAP2, POLR3GL, DRD1, CDC42, CENPT, PIK3C2B, INPP4B, KHK, HNRNPK, SNAP91, SEMA6A, CARMIL1, DYNC2I1, CSPP1, NR2F2, TMEM170B, RHOA, GALNT18, DENND1A, LSM14A, PSME3IP1, HTATIP2, PRKG1, GLUL, DLX1, TRPC4AP, MOSMO, SREBF1, CNOT1, SLC4A5, SNCA, BAMBI, GATA4, ASH2L, FNBP1L, NF2, DTNA, ETS1, CAMTA1, BCL2L1, HOXB7, DAPK1, DLGAP3, SKIDA1, KCNA2, GAP43, HIPK1, HHIP, NSD1, TRERF1, EPHB1, CPB1, NRP2, UBE2E2, EPB41L1, SCAI, MEIS1, USH2A, MAP7, KLF5, ADGRG7, LUC7L3, TARDBP, TMEM260, GRID1, DLC1, EXT1, BACH2, CREBL2, LHFPL3, MN1, CKAP4, GPR3, RELN, RUNX1, MBOAT2, ST18, RAP1GAP2, ZC3H6, VWCE, C1GALT1, GRK2, NCOA3, CNOT9, MSTN, CHST8, SKAP2, PPP6R3, ALKBH3, ERMAP, USP22, FBLN1, EN1, SKI, CEP112, RCAN2, SLC35F3, ITPR2, HORMAD1, DYNC1I1, PAIP2, PSMD4, TBP, SLC13A5, NQO1, BRCA2, WT1, SLF2, SNTN, ARHGEF12, ESCO1, RORB, UNC5B, RBM38, MAP2K6, FAM168B, SEMA5B, MAP4K5, IL15, RBMS1, CCDC7, PTCHD4, LASP1, PPP3CB, KHDRBS2, TP63, EYA3, SLC16A7, ADGRV1, KDM6B, TMEM222, DOCK10, TBC1D15, SNED1, DNAI7, SMARCD3, HOXB3, SACK1E, VASP, NRXN1, ITPK1, SH3PXD2A, NLK, CTNND2, OXA1L, FRK, CDIN1, VANGL1, FRMPD1, TGFBR3, SPATS2L, FER, FMN2, C10orf67, FLNB, AMTN, DGKB, CADPS, B3GALT1, RPL10A, GRIN2A, ATF3, SEMA3C, ADAP2, CAMK2G, PDLIM5, CASKIN1, HFM1, CHD9, TCF3, CHCHD3, EPB41L4A, SOX30, PTCH1, LSP1, CLEC7A, LBX2, PALM2AKAP2, MYL12A, TBX4, SCAF1, CXXC5, ARL4C, TJP1, DLG4, BRINP1, SOBP, VGLL4, CLIC5, SLC4A4, WDR25, ING4, SLC6A1, TCF12, ZFPM1, GLG1, LHX2, PPP1R21, RAB5C, PKHD1, THRB, CAMK4, ZEB2, SMIM33, PPFIA2, NEBL, RAPGEF4, ZKSCAN1, MITF, SF3B1, CADPS2, JAZF1, EHBP1, FAT3, UGT8, PDE3B, TTLL11, FHL5, NKAIN3, TGFB2, EGR3, ADAMTS15, BTBD8, TNS3, CELF2, GRM3, DISP1, EIF4G1, TDG, DCDC1, HSPA8, SRSF10, NUP93, NHEJ1, PC, MSI2, MAP3K3, HDAC1, TFDP2, LTBP4, NAIF1, HSD17B12, CREB5, TIAM1, DBP, CAPN7, EML6, DRC11, L3MBTL3, SERPINI1, SLIT2, NFE2L2, FOXG1, NRL, PSMD14, ESM1, KCTD16, RYR3, CLASP1, CDH8, FKTN, UBL7, SVIL, KHDRBS1, DYTN, EFCAB11, LHX9, CCNT2, CREBZF, LRP5, PTPRM, PUM2, ASIC2, HOXA10-HOXA9, NCKAP5, TNFAIP1, RBX1, STXBP4, GATA3, MAGEL2, HCN1, RICTOR, PHLDB1, IKZF3, ZNF133, IRF2, ETF1, ST8SIA5, DAD1, NFAT5, DEDD, EFCAB6, COL8A1, WLS, SARNP, ZHX3, FMNL1, HECTD1, UMAD1, BPTF, HAS2, GRM5, RAP1A, VAC14, SOAT2, LRFN2, BLNK, CBX8, ZACN, ST6GALNAC3, ZFP36L1, ZMAT3, PPP2R2C, COL11A1, PARP8, PPFIBP2, FOXP4, JAG2, KRTAP26-1, ERCC6L2, SUGCT, INTS8, FGF2, LHFPL2, CCKBR, SHC3, KCNH7, PIK3C3, HIF3A, MYOG, EYA1, SIL1, FLOT2, ADK, PKDCC, SGCG, SLC12A5, LRFN5, HNRNPLL, FARP1, SPRY4, DPF3, SPDEF, KSR2, ADAMTSL1, ZNF384, ITSN1, FSTL5, RSRC1, PITPNA, ITGA2, MRRF, VSTM2L, OR13A1, ANO2, DNM1, BAZ2B, JMY, GALNT14, CHD3, DKK2, PPP1R14C, ETV6, DDX5, CTDSPL2, CAMKV, DCAF12, ARL15, MPO, CALD1, EWSR1, RALGAPB, PALD1, SPRED1, RAN, PTPRQ

Column: mmc10.xlsx-Table_S9-Coding_and_noncoding_DNMs_with_CADD_15_for_618known_ASD_risk_genes; mmc11.xlsx-Table_S10-Noncoding_DNMs_of_genes_for_intergenic_regions_based_on_segment-based_test
Genes (617): CDK13, PURA, SRGAP3, KMT2B, STAG1, RLIM, KMT2C, ZNF711, THAP1, AGTR2, SLC16A2, DLG3, KIF4A, FBN1, RARB, RAB39B, GLI2, AIFM1, GMNN, EBF3, PIGU, BCL11B, SKI, KCNQ3, NLGN3, SUZ12, FOXP3, HECW2, SHANK1, UBE3A, TGIF1, ATP6V0A1, BRAF, CASK, TSC1, BCORL1, BHLHA9, SETD1B, NFIA, RBM10, SETD5, ARID1A, EPHB4, MAP2K1, PHACTR1, KCNT1, PCDH19, CTBP1, NEXMIF, CACNA1H, SCN1B, TSHZ3, ARSL, CHRNA4, IRF2BPL, TCF7L2, NCOR1, ATP6AP2, PDHA1, SMARCA2, ZIC2, CSDE1, USP27X, CHRNA2, WDR45, SAMD9L, FAM111A, SYP, RAD21, MEF2C, SHANK3, SMC3, FBXW7, GCH1, DKC1, COL4A1, PPP2R1A, ZNF292, ARID1B, ABCB7, PHIP, TUBB2A, KCNJ8, CNOT3, TMEM63A, TUBA1A, NBEA, FOXG1, OTUD7A, DMD, ZEB2, KIF2A, LAS1L, SIK1, HNRNPU, PRPF8, TBX18, AR, DEAF1, FOXP2, DDX3X, HIVEP2, CACNA1E, HNRNPK, WAC, BPIFB6, PTPN11, KMT2A, FBXW11, CHAMP1, MECP2, HNRNPH2, CDH15, KMT5B, PLP1, RIT1, ZNF148, NKX2-1, SNRPB, TWIST1, PBX1, KCNJ11, KCNMA1, LGI1, IGBP1, IL1RAPL1, SRSF1, ASXL3, NONO, U2AF2, KLF8, UPF1, PHF6, HCFC1, KDM5B, PPP2CA, BCL11A, NAA10, CACNA1G, STX1B, KIF11, MAGI2, DDX6, KIF5C, SATB2, RAB11B, TIMM8A, SON, GNB2, DNAAF6, ATP6V1B2, HESX1, NFIX, MAPK10, SIN3A, YWHAG, KANSL1, ARCN1, WNT4, DLG4, TWIST2, MAST1, FZD5, NSD1, ACTG1, EP300, HPRT1, MEIS2, AGO1, PUF60, LEMD2, TBL1XR1, ZBTB20, SIM1, GRIN2D, FGFR1, ATP7A, OTX2, TUBB2B, DNMT3A, FLNA, AP1S2, TET3, ARHGEF6, RAC3, ABCD1, MAGEL2, SHANK2, MN1, P4HB, NCKAP1, ARX, KIF1A, LRP2, KMT2D, CERT1, PRRT2, RORA, CSNK1G1, GFAP, NUS1, ZFHX4, POLR2A, TRIP12, SRPX2, IQSEC2, UBTF, ARF1, PCGF2, DYNC1H1, RALA, GPC4, KCNK3, YAP1, EFTUD2, SLC35A2, BPTF, OGT, THOC2, SRRM2, TBR1, WDR37, DMPK, EIF2S3, FRMD7, PTEN, CHD8, SMARCD1, TUBB4A, TM4SF20, SPTBN1, SATB1, SYT1, SHOC2, ZBTB18, ANKRD11, SRCAP, PCBP2, GRID2, KIDINS220, CTCF, ZIC1, ATAD3A, TINF2, CACNA1D, VIP, PSMC5, STAG2, PDE10A, NAA15, RIMS1, ZNF599, TCF20, GJC2, EEF1A2, PACS2, FBXO11, ANKH, SMARCC2, MSL2, NR1I3, GRIN1, KDM3B, RAF1, CDKL5, CNKSR2, CDH2, MTOR, ZMIZ1, ZDHHC9, CHRNB2, PHF12, MAB21L2, GIGYF1, KCNB1, DPF2, H4C3, GNB1, ATRX, CUX2, TAF1, DLL1, KCNT2, NR3C2, HSD17B10, MBD5, ACSL4, SNX3, FOXJ1, PDCD10, POU3F3, FOXP1, HMGB3, MAF, ZMYND11, CLIC2, NFIB, ANK2, AHDC1, CDC42BPB, TUBB, NTRK2, CAMTA1, MORC2, RAB14, AFF2, GABRB3, ZDHHC15, CAPRIN1, ASXL1, SCN1A, SETD2, MED13, TLK2, BAZ2B, UPF3B, KCNH5, PHOX2B, THRA, AUTS2, ODC1, OCRL, RERE, SPEN, BRWD3, GABBR2, CASZ1, GDI1, CSNK2B, SETBP1, PSMD12, CBL, PTDSS1, SOX3, PAFAH1B1, PRR12, PAX8, RAD51, KDM5C, EHMT1, SLC9A6, TUBG1, HNRNPR, ADCY5, PAK1, NRXN1, KMT2E, AFF4, SMS, RPS23, CCDC22, LAGE3, SLC9A9, CACNA1A, CACNB4, VCP, NRXN2, GABRB2, SMARCE1, RYR3, GATAD2B, NOVA2, TBX1, SHH, DCX, SLC1A2, QKI, TUBB3, RAI1, H2AC6, PAX5, DYRK1A, OPHN1, ERMARD, CDON, ASH1L, L1CAM, AP2M1, RALGAPB, RORB, PHF8, FBXO25, UBE2A, WDR26, PTCH1, LZTR1, CLTC, GLI3, GNAI1, MYT1L, ITPR1, KIRREL3, DHX16, NEDD4L, BRPF1, KCNQ5, RRAS, MAOA, ARHGAP35, POLA1, KRIT1, GNAO1, KCND3, VAMP2, RAB11A, GSPT2, SCN3A, KDM6B, POGZ, MID1, DSCAM, MSL3, ADAR, COL6A1, PRKD1, DHDDS, FTSJ1, SYNGAP1, BMP2, CDK16, ALDH18A1, AFF3, HPD, TRPM3, GNAS, CUL3, ASXL2, CHD2, OFD1, ATP1A1, KCNQ2, RNF13, CHD7, SOX2, STXBP1, CHD3, TANC2, H4C11, SOX4, PACS1, SOS1, KCNC3, TSC2, SMARCA4, KDM6A, NR4A2, EDAR, SOX11, DHX30, BRD4, EMX2, GABRA1, PDGFRB, SLC6A1, DDX23, H1-4, MED12, KCNJ6, AP2S1, CREBBP, CDC42, HNRNPD, PTCHD1, NRAS, HRAS, NRXN3, TRIO, CACNA1C, RFX3, KLHL15, MYCN, SMARCB1, SETD1A, IFIH1, KAT6A, EIF5A, RNF113A, EPB41L1, SNAP25, DIP2B, SYN1, ZMYM6, NALCN, GRIA3, NACC1, GIGYF2, SCN2A, NSD2, KAT6B, CCNK, ACTL6B, SIX3, OTC, KCNA2, SPAST, SMC1A, TRAF7, ATP1A3, NIPBL, SCRIB, KCNN3, HDAC8, KCNH1, TRRAP, SOS2, EED, CD96, NDUFA1, NF1, PAK3, GRIN2A, HK1, BRSK2, EZH2, MED13L, RHOBTB2, RAC1, ATN1, ZNF462, COL4A2, NLGN2, ROR2, ANK3, PHF3, TSPAN7, WASF1, CAMK2B, FMR1, MACF1, TAOK1, NKAP, SLC6A8, ADNP, PPP2R5D, KCNK4, KCNC1, PGK1, UBN2, DLL4, SPTAN1, SET, ARID2, HCN1, SRP54, NLGN4X, MYH10, SCN8A, CCND2, PQBP1, PPM1D, CNOT1, CDK8, PPP3CA, CHD4, HDAC4, HUWE1, MAGT1, FGF12, IDS, SPTBN2, PIK3R2, EMC1, ZMYM2, CIC, EBP, KITLG, RPL11, GRIA4, EEF2, NR2F1, QRICH1, ZFHX3, CLCN4, PPP1CB, DPYSL5, NPM1, PHF21A, KDM1A, MAP2K2, MIB1, PAX6, AFG3L2, SYNCRIP, FRMPD4, SOX5, SLC2A1, WDFY3, RPS6KA3, PIGA, MAPK8IP3, DEPDC5, DNM1, USP9X, RRAS2, NDP, BCAP31, ARHGEF9, GRIN2B, CTNNB1, ZNF713, KRAS, RANBP2, CAMK2A, ZC4H2, PPP1R12A, TCF4, MTF1, CUL4B, YY1, ALG13, ACTB, USP7, SLC25A4, GRIA2, GABRG2, DNM1L, CSNK2A1
